Paper: PMC10116824
Gene lists read by software from the paper's tables and supplementary files (Rummagene). Names were converted to human gene symbols, whatever the organism studied; row order is not kept.

Column: 12989_2023_520_MOESM2_ESM.docx-1-Gene_Name
Caption: consisting of agglomerated soot aggregates, regular and irregular mineral particles, spherical particles, etc. (Fig. **S1**)  Additional file 1: Fig. S1. Physical and chemical characteristics of PM2.5 samples. Fig. S2. Effects of prenatal PM2.5 exposure on birth outcome in offspring. Fig. S3. The heatmap for validating the top 30 down-regulated DEGs. Fig. S4. Effects of prenatal PM2.5 exposure on morphological development of axons in female offspring. Fig. S5. Effects of prenatal PM2.5 exposure on morphological development of dendrite and mRNA expression of synaptic markers in female offspring. Fig. S6. Effects of prenatal PM2.5 exposure on the expression of genes related to neuronal morphological development in female offspring. Table S1. The contents of elements and polycyclic aromatic hydrocarbons in PM2.5 samples. Table S2. The top 30 downregulated DEGs associated with the development of axons, dendrites and synapses in mRNA-seq. Table S3. Correlation analyses between hub genes and their TFs in the cortex of male offspring on PNDs 1, 7 and 21 following prenatal PM2.5 exposure. Table S4. Prediction of binding sites between Hoxa5 and hub genes in the cortex of male offspring on PNDs 1, 7 and 21 following prenatal PM2.5 exposure. Table S5. Primers used in this study. Text S1. Mating scheme of mice. Text S2. The protocol for in vitro cytotoxicity assay
Genes (29): ADORA2A BARHL2 CCKAR CCL2 CCR1 DRD2 DRD3 FEZF1 FOXB1 GBX2 GDF7 HAP1 HTR4 HYDIN ISL1 LHX9 NPFFR1 NPY2R NR4A2 OTOF POU4F2 RPGRIP1 SHOX2 SLC6A3 SLC6A4 SPP1 SYTL5 TSPAN2 TULP1

Column: 12989_2023_520_MOESM2_ESM.docx-2-CCL2; 12989_2023_520_MOESM2_ESM.docx-2-CCL2_1; 12989_2023_520_MOESM2_ESM.docx-2-CCL2_2; 12989_2023_520_MOESM2_ESM.docx-2-CCL2_3; 12989_2023_520_MOESM2_ESM.docx-2-CCL2_4; and 2 more
Genes (15): ADCYAP1 CALB1 CNTN2 DRD2 ESR1 ETV1 ISL1 MAPT NGF NOS1 NPY2R NR4A2 SHH SLC17A8 SLIT3

Column: 12989_2023_520_MOESM2_ESM.docx-3-Unnamed_0
Genes (16): ADCYAP1 CALB1 CCL2 CNTN2 DRD2 ESR1 ETV1 ISL1 MAPT NGF NOS1 NPY2R NR4A2 SHH SLC17A8 SLIT3
